Paper: PMC11322861
Gene lists read by software from the paper's tables and supplementary files (Rummagene). Names were converted to human gene symbols, whatever the organism studied; row order is not kept.

Column: CAM4-13-e70105.nxml-TABLE_3-Description
Genes (14): KIR2DS4, CD3E, CD8B, PTGS2, VSIG4, CCR7, CD79A, CD1C, ITGAX, MS4A4A, IRF5, NRP1, ITGAM, CSF1R
